Paper: PMC7973074
Gene lists read by software from the paper's tables and supplementary files (Rummagene). Names were converted to human gene symbols, whatever the organism studied; row order is not kept.

Column: kjme-2021-184.nxml--Unnamed_0
Caption: results of correlation analysis among sub-factors of EN, ST, and SA are shown in **Table 2**  Correlation of VariablesEN1EN2EN3EN4EN5ST1ST2ST3ST4ST5SA1SA2SA3
Genes (9): CRYBG1, STAG2, EN1, STAG3, EN2, SDCBP, DENND2B, STAG1, MMP11
